Paper: PMC13799368
Source: Rummagene, which extracts columns of genes from supplementary tables. Genes are given as human symbols even where the study used another organism, and not in the table's order.

Column: v1.xml-Table_4-Gene; v1.xml-Table_5-Gene; v1.xml-Table_1-Gene; v1.xml-Table_3-Gene
Genes (7): SIRT1 SIRT2 SIRT3 SIRT4 SIRT5 SIRT6 SIRT7
